Source: Rummagene, which extracts columns of genes from supplementary tables. Genes are given as human symbols even where the study used another organism, and not in the table's order.

Genes (892): ABCA1, ABCC4, ABCG1, ABHD17C, ABHD3, ABR, ABTB3, ACSL4, ACSM3, ACTB, ACTG1, ACTN1, ADARB2, ADGRE2, ADGRE5, AFF3, AHCYL2, AHR, AIG1, AKAP12, AKAP13, AKR1C3, ALCAM, ALDH1A1, ALOX5AP, AMMECR1, ANKH, ANLN, ANP32E, ANTXR2, ANXA1, ANXA2, AOAH, APOLD1, APP, AREG, ARHGAP10, ARHGAP11A, ARHGAP11B, ARHGAP21, ARHGAP25, ARHGAP26, ARHGAP32, ARHGAP42, ARID5B, ARL15, ARL4C, ARL6IP1, ARPP21, ARSI, ASAP1, ASF1B, ASPM, ATAD2, ATAD5, ATF3, ATF7IP2, ATP10A, ATP10D, ATP11A, ATP2B1, ATP2C1, ATP5IF1, ATP5MC1, ATP5MC3, AURKB, AUTS2, AVP, BAALC, BACH2, BAHCC1, BANK1, BARD1, BASP1, BBS9, BCAR3, BCL2, BHLHE40, BID, BIRC5, BLK, BLM, BLNK, BMP2K, BOLA3, BRCA1, BRCA2, BRIP1, BTG2, BUB1, BUB1B, C12orf75, C1QBP, C1QTNF4, CABLES1, CACYBP, CALM2, CALR, CAMK1D, CAMK2D, CAMKMT, CARD11, CARMIL1, CASK, CAST, CAT, CCDC150, CCDC200, CCDC50, CCDC7, CCNA2, CCNB1, CCNB2, CCND3, CCNE2, CCSER1, CCT5, CCT6A, CD22, CD24, CD44, CD48, CD52, CD63, CD69, CD74, CD79A, CD79B, CD83, CD9, CD96, CDC20, CDC25C, CDC42BPA, CDC45, CDC6, CDCA2, CDCA3, CDCA4, CDCA5, CDCA8, CDH2, CDK1, CDK4, CDKN1A, CDKN2D, CDKN3, CDR2, CDT1, CELF2, CENPA, CENPE, CENPF, CENPH, CENPK, CENPM, CENPN, CENPP, CENPU, CENPW, CENPX, CEP112, CEP128, CEP152, CEP55, CHAF1A, CHEK1, CHST11, CIITA, CIP2A, CIT, CITED2, CKAP2L, CKS1B, CKS2, CLEC11A, CLSPN, CMTM8, COBLL1, COL24A1, COL5A1, CORO1A, CPPED1, CPQ, CRACD, CRADD, CREB5, CRIM1, CRIP1, CRMP1, CRYBG1, CSGALNACT1, CSKMT, CTDSPL, CTNNAL1, CTNNBL1, CXCR4, CYBA, CYGB, CYRIA, CYTH3, DAAM1, DACH1, DAD1, DAPP1, DDI2, DDIT4, DENND1A, DEPDC1, DGKD, DGKH, DHFR, DHRS3, DIAPH2, DIAPH3, DISC1, DLGAP5, DNA2, DNAJA4, DNAJC9, DNM3, DNMT1, DNPH1, DNTT, DOCK1, DOCK10, DOCK4, DPH6, DSCC1, DST, DTL, DTYMK, DUSP1, DUSP6, DUT, DYNLL1, E2F1, E2F2, E2F7, E2F8, EBF1, ECT2, EEF1B2, EEPD1, EIF3A, EIF5A, ELL2, ELMO1, ELP4, EMILIN2, EMP1, EMP3, ENPP2, EPB41L2, EPSTI1, ERG, ESCO2, ETV3, ETV6, EXO1, EXOC6B, EXT1, FABP5, FAM107B, FAM111B, FAM13A, FAM43A, FANCA, FANCC, FANCD2, FANCI, FBXL20, FBXO5, FBXW7, FCHSD2, FEN1, FER, FERMT3, FGF13, FGFR1, FHIT, FHL1, FKBP4, FLT3, FNDC3B, FOS, FOSB, FOSL2, FOXM1, FOXO1, FTH1, FXN, GADD45A, GADD45B, GALNT14, GALNT3, GAPDH, GAS7, GCNT2, GINS2, GLRX, GLRX5, GLUL, GMNN, GNAI1, GNG11, GNG2, GNG7, GPC6, GPHN, GPR137C, GPR176, GPRIN3, GRAMD1B, GRB10, GRK3, GRK5, GSN, GSTP1, GTSE1, GYPC, H1-10, H1-2, H1-3, H1-4, H1-5, H2AC11, H2AC12, H2AC13, H2AC14, H2AC16, H2AC17, H2AC20, H2AC6, H2AX, H2AZ1, H2BC11, H2BC9, H3-3B, H3C10, H3C2, H3C3, H3C4, H3C7, H3C8, H4C3, H4C8, HAVCR2, HBB, HBEGF, HDAC9, HEBP1, HELLS, HERPUD1, HHIP, HIP1, HIVEP3, HJURP, HLA-DPA1, HLA-DPB1, HLA-DQA1, HLA-DQB1, HLA-DRA, HLA-DRB1, HLTF, HMGA1, HMGB1, HMGB2, HMGN2, HMGN5, HMMR, HNRNPA2B1, HNRNPAB, HRH2, HRK, HSP90AA1, HSP90AB1, HSP90B1, HSPA1A, HSPA5, HSPA8, HSPD1, HSPE1, HSPH1, ID2, ID3, IER2, IER3, IFI27, IFI6, IFIT2, IFIT3, IFITM3, IGF2R, IGFBP7, IGLL1, IKZF2, IL12RB2, IL1RAP, IL7R, IMMP2L, INCENP, INPP4B, IQCJ-SCHIP1, IQGAP3, IRF1, IRF4, IRF8, ISG15, ISOC2, ITGB2, ITM2C, ITPR2, JAM3, JAZF1, JCHAIN, JUN, JUNB, KAZN, KCNQ5, KHDRBS2, KHDRBS3, KIAA0825, KIAA1328, KIAA1958, KIF11, KIF14, KIF15, KIF18B, KIF20B, KIF23, KIF2C, KIF4A, KIFC1, KLF2, KLF6, KNL1, KSR1, L3MBTL4, LARGE1, LCN6, LCP1, LDHA, LDLRAD4, LEF1, LGALS1, LGMN, LHFPL6, LIG1, LITAF, LMNA, LMNB1, LMO4, LPCAT3, LRFN2, LRIG1, LRRC75A, LRRC8C, LSP1, LST1, LTB, LY86, LYAR, LYN, MAD2L1, MAFF, MAGI3, MALRD1, MALT1, MAML2, MAN1A1, MANF, MAP2K1, MAP2K2, MAP3K8, MARCHF3, MARCKS, MARCKSL1, MASTL, MBOAT2, MCL1, MCM10, MCM3, MCM4, MCM5, MCM6, MCM7, MCTP1, MCTP2, MDFIC, MDK, MDM2, MECOM, MED12L, MEF2A, MEF2C, MEIS1, MELK, MICOS10, MIF, MKI67, MLLT3, MME, MMS22L, MND1, MOB1B, MOB3B, MPC2, MPO, MPP7, MPST, MRPL12, MRPS34, MS4A1, MT-CO2, MT-CO3, MT-ND5, MT1X, MT2A, MTHFD1L, MTSS1, MXD3, MYADM, MYBL2, MYLK, MZB1, NAA38, NAALADL2, NAMPT, NASP, NAV1, NBEA, NCALD, NCAPG, NCAPG2, NCAPH, NDC1, NDC80, NDUFS5, NEDD9, NEGR1, NEIL1, NEK2, NFKB1, NFKBIA, NFKBIZ, NHSL1, NIBAN1, NIBAN3, NKG7, NME1, NME4, NOP10, NPY, NR4A1, NR4A2, NRXN3, NUCKS1, NUCLEOLIN, NUF2, NUSAP1, OAT, ODC1, ORC1, ORC6, OSBPL3, OTULINL, P2RY14, P2RY8, PA2G4, PAG1, PALD1, PALM2AKAP2, PAM, PARD3, PARP8, PAX5, PBK, PCLAF, PCNA, PDE3B, PDE4B, PDE4D, PDE7A, PDE9A, PDIA6, PDLIM1, PDLIM5, PDZD8, PEAK1, PECAM1, PFN1, PHGDH, PHLDB2, PHTF1, PIK3AP1, PIK3CD, PIK3R1, PIK3R5, PIP4K2A, PITPNC1, PKIA, PKM, PLAC8, PLAGL1, PLAUR, PLCB1, PLCB4, PLD1, PLEKHG1, PLIN2, PLK1, PLK2, PLXDC2, PMAIP1, POLA1, POLE, POLE2, POLQ, POLR2L, POU2AF1, POU2F2, PPIA, PPIF, PPM1L, PPP1R12B, PPP1R16B, PPP2R3A, PRC1, PRDX1, PRDX2, PRELID1, PRIM2, PRKAR2B, PRKCA, PRKCB, PRKCE, PRKDC, PROM1, PRR11, PRSS57, PSD3, PSTPIP2, PTK2, PTMA, PTMS, PTPRD, PTPRE, PTTG1, PUDP, PXDN, QTMAN, RAB11FIP1, RAB27B, RACGAP1, RAD51, RAD51AP1, RAD51B, RAG1, RAN, RANBP1, RAP1GAP2, RAPGEF1, RAPGEF5, RASA3, RASD1, RBL1, RBM47, RCAN3, RCSD1, RETREG1, REXO2, RFX2, RFX3, RGS2, RHOB, RIF1, RNF130, RNF220, RPL22L1, RPS6KA2, RPS6KA5, RRM1, RRM2, RTKN2, RTTN, RUBCNL, RUNX2, RUNX3, S100A10, S100A4, S100A6, S100Z, SACK1D, SAE1, SAMD4A, SAMSN1, SAT1, SBF2, SCD5, SCN3A, SCPEP1, SDF2L1, SDK1, SDK2, SEC24D, SELL, SEMA4D, SEMA6A, SERPINB1, SERPINB9, SERPINE2, SFMBT1, SFMBT2, SGPP1, SH2D4B, SH3BGRL3, SH3RF3, SHCBP1, SIPA1L1, SKA3, SKI, SLC12A6, SLC15A4, SLC2A1, SLC2A13, SLC2A3, SLC2A5, SLC38A1, SLC39A11, SLC39A8, SLC43A2, SLC44A1, SLC66A2, SLC7A5, SLC8A1, SLC9A9, SLCO3A1, SMC1A, SMC2, SMC4, SMIM14, SMIM24, SMYD3, SNCA, SNRPG, SNTB1, SNX25, SOD1, SORL1, SOS1, SOX4, SPC24, SPC25, SPECC1, SPI1, SPINK2, SPNS3, SPRED1, SPRED2, SPSB1, SRGN, SRM, SSX2IP, ST3GAL6, ST6GALNAC3, STARD9, STAT1, STAT4, STIL, STK32B, STK33, STMN1, STS, STXBP5, SUCLG2, SUMF1, SUPT16H, SUPT3H, SVIL, SYNE2, SYNGR1, SYTL3, TACC3, TAF4B, TAFA2, TAMALIN, TANC1, TANC2, TBC1D32, TCF4, TCF7L2, TESC, TEX14, TFDP1, TFPI, TFRC, TGFB1, TGFBR2, TIAM1, TIGAR, TIPARP, TK1, TLE1, TLE4, TMEM117, TMEM131L, TMEM141, TMEM14B, TMEM14C, TMEM164, TMPO, TMSB10, TMSB4X, TNF, TNFAIP3, TNFAIP8, TNFRSF21, TNFSF13B, TNIK, TOMM40, TOP2A, TOX, TPI1, TPM4, TPST1, TPX2, TRERF1, TRIM24, TROAP, TSC22D3, TSPAN14, TSPAN5, TSPOAP1, TTC27, TTC7A, TTK, TUBA1A, TUBA1B, TUBA1C, TUBA4A, TUBB, TUBB4B, TUBB6, TXNIP, TYMS, UBAC1, UBASH3B, UBE2C, UBE2E2, UBE2S, UBE2T, UGCG, UHRF1, UNG, UROD, UST, VASP, VCL, VIM, VPREB1, VPREB3, WDFY3, WDHD1, WDR49, WDR62, WDR76, WNT9A, WRN, WWOX, XKR6, XRCC2, YBX1, ZBTB20, ZC4H2, ZCCHC7, ZEB1, ZEB2, ZFP36, ZFP36L1, ZFP36L2, ZFPM2, ZGRF1, ZHX3, ZMYND8, ZNF331, ZNF367, ZNF438, ZNF704, ZNF804A, ZSWIM5, ZWINT
Column: 41588_2026_2751_MOESM4_ESM.xlsx-Table_S5-_DEA_Large_PreB-Supplementary_Table_5_Differential_Gene_Expression_Analysis_-_IFNa-treated_versus_baseline_CD34_cells_per_celltype

Genes (1143): ABCA1, ABCB1, ABCC4, ABCC5, ABCG1, ABHD17C, ABHD3, ABR, ABTB2, ABTB3, ACSL4, ACSM3, ACTB, ACTG1, ACTN1, ACY3, ADAM19, ADAM28, ADAMTS6, ADARB1, ADCY9, ADGRE2, ADGRE5, ADGRG5, AFF3, AHCYL2, AHNAK, AHR, AIG1, AK5, AKAP13, AKAP6, AKR1C3, ALCAM, ALDH1A1, ALDH2, ALOX5AP, AMMECR1, ANGPT1, ANGPT2, ANK3, ANKH, ANKRD6, ANLN, ANP32E, ANTXR2, ANXA1, ANXA2, AOAH, AP1S3, APBB2, APOLD1, APP, AREG, ARHGAP10, ARHGAP11A, ARHGAP11B, ARHGAP21, ARHGAP25, ARHGAP26, ARHGAP31, ARHGAP32, ARHGAP42, ARID5B, ARL15, ARL4C, ARL6IP1, ARSI, ASAP1, ASF1B, ASPM, ATAD2, ATAD5, ATF3, ATF7IP2, ATP10A, ATP10D, ATP11A, ATP2B1, ATP2C1, ATP5IF1, ATP5MC1, ATP5MC3, ATP8B4, AURKB, AUTS2, AVP, AXL, AZU1, BAALC, BACH2, BAHCC1, BANK1, BARD1, BASP1, BBS9, BCAR3, BCL2, BEX1, BHLHE40, BICC1, BID, BIRC5, BLM, BLNK, BLVRB, BMP2K, BOLA3, BRCA1, BRCA2, BRIP1, BTG2, BUB1, BUB1B, C12orf75, C1QBP, C1QTNF4, CABLES1, CACNA1D, CACNA2D3, CACNB2, CACNB4, CACYBP, CALCRL, CALM2, CALN1, CALR, CAMK1D, CAMK2D, CAMKMT, CARD11, CARMIL1, CASK, CAST, CAT, CCDC112, CCDC150, CCDC200, CCDC50, CCDC7, CCNA2, CCNB1, CCNB2, CCND3, CCNE2, CCSER1, CCT5, CCT6A, CD36, CD44, CD48, CD52, CD63, CD69, CD74, CD79A, CD79B, CD83, CD86, CD9, CD96, CDC20, CDC25C, CDC42BPA, CDC45, CDC6, CDCA2, CDCA4, CDCA5, CDCA8, CDH2, CDK1, CDK4, CDKN1A, CDKN2D, CDKN3, CDR2, CDT1, CEBPA, CEBPB, CEBPD, CELF2, CEMIP, CENPA, CENPE, CENPF, CENPH, CENPK, CENPM, CENPN, CENPP, CENPU, CENPW, CENPX, CEP112, CEP128, CEP152, CEP55, CFD, CHAF1A, CHEK1, CHRM3, CHST11, CIB2, CIITA, CIP2A, CIT, CITED2, CITED4, CKAP2L, CKB, CKS1B, CKS2, CLDN10, CLEC11A, CLEC12A, CLECL1, CLNK, CLSPN, CMTM8, COBLL1, COL24A1, COLGALT2, CORO1A, COTL1, CPA3, CPED1, CPM, CPPED1, CPQ, CPVL, CRACD, CRADD, CREB5, CRIM1, CRIP1, CRYBG1, CSF2RA, CSF2RB, CSF3R, CSGALNACT1, CSKMT, CST3, CST7, CSTA, CTDSPL, CTNNAL1, CTNNBL1, CTSG, CTSH, CTSZ, CUBN, CUX2, CXCR4, CYB5D2, CYBA, CYBB, CYP7B1, CYRIA, CYTH3, CYTH4, CYTL1, DAAM1, DACH1, DAD1, DAPP1, DCLK2, DDI2, DDIT4, DENND1A, DEPDC1, DEPTOR, DGKD, DGKH, DHFR, DHRS3, DIAPH2, DIAPH3, DISC1, DIXDC1, DLG2, DLGAP5, DNA2, DNAH14, DNAJA4, DNAJC6, DNAJC9, DNM3, DNMT1, DNPH1, DNTT, DOCK1, DOCK10, DOCK3, DOCK4, DOCK5, DPH6, DPP10, DPYSL3, DSCC1, DST, DTL, DTNA, DTWD2, DTX4, DTYMK, DUSP1, DUSP2, DUSP4, DUSP5, DUSP6, DUT, DYNC2H1, DYNLL1, E2F1, E2F7, E2F8, EBF4, ECE1, ECT2, EEF1B2, EEPD1, EGR1, EIF3A, EIF5A, ELANE, ELL2, ELMO1, ELN, ELOVL6, ELOVL7, ELP4, EMILIN2, EMP1, EMP3, ENOX1, ENPP2, ENTPD1, EPB41L2, EPB41L3, EPHB1, EPS8, EPSTI1, EREG, ERG, ESCO2, ESR1, ETV3, ETV6, EVI5, EXO1, EXOC6B, EXT1, F13A1, FABP5, FAM107B, FAM111B, FAM13A, FANCA, FANCC, FANCD2, FANCI, FBXL13, FBXL20, FBXO5, FBXW7, FCER1A, FCER1G, FCGR2A, FCGRT, FCHSD2, FECH, FEN1, FER, FERMT3, FGD4, FGF13, FGFR1, FGL2, FGR, FHIP1A, FHIT, FHL1, FKBP4, FLT3, FMN1, FNDC3B, FOS, FOSB, FOSL1, FOSL2, FOXM1, FOXO1, FRY, FTH1, FXN, FYB1, GADD45A, GADD45B, GALC, GALNT14, GALNT3, GAPDH, GAS7, GCNT2, GINS2, GLRX, GLRX5, GLT1D1, GLUL, GMNN, GMPR, GNAI1, GNG2, GNG7, GPAT3, GPC6, GPHN, GPR137C, GPR155, GPR183, GPRIN3, GRAMD1B, GRB10, GRK3, GRK5, GSN, GSTP1, GTSE1, GTSF1, GXYLT2, GYPC, GZMB, H1-0, H1-10, H1-2, H1-3, H1-4, H1-5, H2AC11, H2AC12, H2AC13, H2AC14, H2AC16, H2AC17, H2AC20, H2AC6, H2AX, H2AZ1, H2BC9, H3-3B, H3C10, H3C2, H3C4, H3C7, H3C8, H4C3, H4C8, HAVCR2, HBB, HBD, HBEGF, HCK, HCST, HDAC9, HDX, HEBP1, HELLS, HERPUD1, HGF, HIP1, HIVEP3, HJURP, HLA-DPA1, HLA-DPB1, HLA-DQA1, HLA-DQB1, HLA-DRA, HLA-DRB1, HLTF, HMBS, HMGA1, HMGB1, HMGB2, HMGN2, HMGN5, HMMR, HNRNPA2B1, HNRNPAB, HOPX, HPGD, HRH2, HSP90AA1, HSP90AB1, HSP90B1, HSPA1A, HSPA5, HSPA8, HSPD1, HSPE1, HSPH1, ICAM1, ID2, IER2, IER3, IFI27, IFI30, IFI6, IFIT1, IFIT3, IFITM3, IGF2R, IGFBP2, IGFBP7, IGLL1, IGSF6, IKZF2, IL10RA, IL12RB2, IL1RAP, IL2RA, IL7, IMMP2L, INCENP, INPP4B, IQCJ-SCHIP1, IQGAP3, IRF1, IRF4, IRF8, ISG15, ISOC2, ITGA9, ITGAL, ITGAX, ITGB2, ITGB7, ITGB8, ITM2C, ITPR2, ITSN1, JAM3, JAML, JAZF1, JCHAIN, JUN, JUNB, KAZN, KCNE5, KCNK10, KCNK6, KCNQ5, KHDRBS2, KIAA0825, KIAA1328, KIAA1958, KIF11, KIF14, KIF15, KIF18B, KIF20B, KIF23, KIF26B, KIF2C, KIF4A, KIFC1, KIT, KLF2, KLF4, KLF6, KLHL13, KNL1, KSR1, KYNU, L3MBTL4, LCP1, LDHA, LDLRAD3, LDLRAD4, LEPR, LGALS1, LGMN, LHFPL6, LIG1, LILRB4, LITAF, LMNA, LMNB1, LMO4, LPCAT3, LRIG1, LRMDA, LRRC75A, LRRC8C, LSP1, LST1, LTB, LXN, LY86, LYAR, LYN, LYZ, MACC1, MAD2L1, MAFF, MAGI3, MAK, MALRD1, MALT1, MAMDC2, MAML2, MAN1A1, MANF, MAP2K1, MAP2K2, MAP3K8, MARCHF1, MARCHF3, MARCKS, MARCKSL1, MAST4, MASTL, MB21D2, MBOAT2, MCL1, MCM10, MCM3, MCM4, MCM5, MCM6, MCM7, MCOLN2, MCTP1, MCTP2, MDFIC, MDK, MDM2, MECOM, MED12L, MEF2A, MEF2C, MEIS1, MELK, MGST1, MICAL2, MICOS10, MIF, MIMS2, MINPP1, MITF, MKI67, MLLT3, MMRN1, MMS22L, MND1, MNDA, MOB1B, MOB3B, MOK, MPC2, MPEG1, MPO, MPP7, MPST, MRPL12, MRPS34, MT-CO2, MT-CO3, MT-ND5, MT1X, MT2A, MTHFD1L, MTSS1, MXD3, MYADM, MYBL2, MYC, MYLK, MYO1D, MYO1E, MYO1F, MYOF, MZB1, NAA38, NAALADL2, NAMPT, NASP, NAV1, NBEA, NCALD, NCAPG, NCAPG2, NCAPH, NCS1, NDC1, NDC80, NDUFS5, NEDD4L, NEDD9, NEGR1, NEK10, NEK11, NEK2, NETO2, NFIA, NFIL3, NFKB1, NFKBIA, NFKBIZ, NHSL1, NIBAN1, NIBAN3, NKAIN2, NKG7, NME1, NME4, NMNAT3, NOP10, NPDC1, NPW, NR4A1, NR4A2, NR4A3, NRG4, NRGN, NUCKS1, NUCLEOLIN, NUF2, NUSAP1, OASL, OAT, ODC1, OPHN1, ORC1, ORC6, OSBPL3, OSM, OTULINL, P2RY14, P2RY8, PA2G4, PAG1, PALD1, PALLD, PALM2AKAP2, PAM, PARP8, PCBP3, PCED1B, PCLAF, PCNA, PCSK5, PDE3B, PDE4A, PDE4B, PDE4D, PDE5A, PDE7A, PDGFA, PDGFD, PDIA6, PDLIM1, PDLIM5, PDZD2, PDZD8, PEAK1, PECAM1, PFN1, PHGDH, PHLDB2, PHTF1, PIK3AP1, PIK3CD, PIK3R1, PIK3R5, PIP4K2A, PIP5K1B, PITPNC1, PKIA, PKM, PLAC8, PLAGL1, PLAUR, PLCB1, PLCB4, PLD1, PLD4, PLEK, PLIN2, PLK2, PLXDC2, PMAIP1, POLA1, POLE, POLE2, POLQ, POLR2L, POU2F2, PPIA, PPIF, PPM1H, PPM1L, PPP1R12B, PPP1R16B, PPP1R9A, PPP2R3A, PRAG1, PRAM1, PRC1, PRDX1, PRDX2, PRELID1, PREX2, PRIM2, PRKAR2B, PRKCA, PRKCB, PRKCE, PRKDC, PRKG1, PRKN, PROC, PROM1, PRR11, PRR16, PRSS57, PRTFDC1, PRTN3, PSD3, PSTPIP2, PTK2, PTMA, PTMS, PTPN14, PTPRD, PTPRE, PTPRJ, PTPRM, PTTG1, PUDP, PXDN, QTMAN, RAB11FIP1, RAB27B, RAB31, RAB32, RACGAP1, RAD51, RAD51AP1, RAD51B, RAN, RANBP1, RANBP17, RAP1GAP2, RAPGEF1, RASA3, RASAL2, RASGRP3, RASSF8, RBL1, RBM47, RBPMS, RCAN3, RCSD1, RETN, RETREG1, REXO2, RFX2, RFX3, RFX8, RGCC, RGL1, RGS1, RGS18, RGS2, RHBDL3, RHEX, RIF1, RIN2, RNASE2, RNASE3, RNF130, RNF150, RNF220, RNLS, RPL22L1, RPS6KA2, RPS6KA5, RRM1, RRM2, RTTN, RUBCNL, RUNX2, RUNX3, RXFP1, S100A10, S100A11, S100A4, S100A6, S100Z, SAE1, SAMD12, SAMD4A, SAMHD1, SAMSN1, SAT1, SBF2, SCD5, SCPEP1, SCT, SDF2L1, SDK2, SEC24D, SEL1L3, SELL, SEMA3C, SEMA4D, SERPINB1, SERPINB10, SERPINB8, SERPINB9, SERPINE2, SFMBT1, SFMBT2, SGPP1, SH3BGRL3, SH3BP5, SH3RF3, SHCBP1, SIGLEC6, SIPA1L1, SKA3, SKI, SLA, SLC12A6, SLC15A4, SLC16A10, SLC1A3, SLC22A15, SLC2A1, SLC2A13, SLC2A3, SLC2A5, SLC38A1, SLC39A11, SLC39A8, SLC40A1, SLC41A2, SLC43A2, SLC44A1, SLC66A2, SLC7A5, SLC8A1, SLC9A9, SLCO3A1, SLCO5A1, SMC1A, SMC2, SMC4, SMIM14, SMIM24, SMYD3, SNCA, SNRPG, SNTB1, SNX25, SOCS3, SOD1, SORL1, SOS1, SOX4, SPC24, SPC25, SPECC1, SPI1, SPIB, SPINK2, SPIRE1, SPNS3, SPOCK3, SPRED1, SPRED2, SPSB1, SRGAP3, SRGN, SRM, SSX2IP, ST14, ST3GAL6, ST6GALNAC3, ST8SIA6, STARD13, STARD9, STAT1, STAT4, STIL, STK32B, STK33, STMN1, STON2, STS, STXBP5, SUCLG2, SUCNR1, SULF2, SUMF1, SUPT16H, SUPT3H, SVIL, SYCP2L, SYNGR1, SYTL3, TACC3, TAF4B, TAFA2, TAMALIN, TANC1, TANC2, TASL, TBC1D32, TBC1D8, TCF4, TCF7L2, TENT5A, TESC, TEX14, TFDP1, TFPI, TFRC, TGFB1, TGFBR2, THBS1, TIAM1, TIGAR, TIMP1, TIPARP, TK1, TLE4, TMEM117, TMEM131L, TMEM141, TMEM14B, TMEM14C, TMEM163, TMEM164, TMPO, TMSB10, TMSB4X, TMTC2, TNFAIP3, TNFAIP8, TNFRSF10C, TNFRSF21, TNFSF13B, TNIK, TNNI2, TOMM40, TOP2A, TOX, TPI1, TPK1, TPM1, TPM4, TPSAB1, TPST1, TPX2, TRERF1, TRH, TRIM24, TROAP, TSC22D3, TSPAN14, TSPAN5, TSPOAP1, TST, TTC27, TTC28, TTC7A, TTK, TTN, TUBA1A, TUBA1B, TUBA1C, TUBB, TUBB4B, TUBB6, TXK, TXNIP, TYMS, TYROBP, UBAC1, UBASH3B, UBE2C, UBE2E2, UBE2S, UBE2T, UGCG, UGGT2, UHRF1, UNG, UPP1, UROD, UST, VASP, VCL, VDR, VEGFA, VIM, VPREB1, VWDE, WDFY3, WDHD1, WDR49, WDR62, WDR76, WNT9A, WRN, WWC2, WWOX, XKR6, XRCC2, YBX1, ZBTB20, ZC3H12B, ZC4H2, ZCCHC7, ZEB1, ZEB2, ZFP36, ZFP36L1, ZFP36L2, ZFYVE28, ZGRF1, ZHX3, ZMYND8, ZNF331, ZNF367, ZNF438, ZNF503, ZNF704, ZNF804A, ZSWIM5, ZWINT
Column: 41588_2026_2751_MOESM4_ESM.xlsx-Table_S5-_DEA_MDP-Supplementary_Table_5_Differential_Gene_Expression_Analysis_-_IFNa-treated_versus_baseline_CD34_cells_per_celltype

Genes (956): ABCA1, ABCB1, ABCC4, ABCC5, ABCG1, ABHD3, ABR, ABTB3, ACSL4, ACSM1, ACSM3, ACTB, ACTG1, ACTN1, ADAM28, ADARB1, ADGRE2, ADGRE5, ADGRG5, ADGRG6, AFF2, AFF3, AHCYL2, AHNAK, AHR, AIG1, AKAP13, AKAP19, AKR1C3, ALCAM, ALDH1A1, ALDH2, ALOX5AP, AMMECR1, ANGPT1, ANGPT2, ANK1, ANKH, ANKRD6, ANP32E, ANTXR2, ANXA1, ANXA2, AOAH, APBA2, APOLD1, APP, AREG, ARHGAP10, ARHGAP11A, ARHGAP11B, ARHGAP21, ARHGAP25, ARHGAP26, ARHGAP31, ARHGAP32, ARHGAP42, ARHGAP6, ARHGEF12, ARID5B, ARL15, ARL6IP1, ASAP1, ATAD2, ATAD5, ATF3, ATF7IP2, ATP10A, ATP10D, ATP11A, ATP2B1, ATP2C1, ATP5IF1, ATP5MC1, ATP5MC3, ATP7B, ATP8B4, AUTS2, AVP, BAALC, BACE2, BACH2, BANK1, BARD1, BASP1, BBS9, BCAR3, BCL2, BEX1, BHLHE40, BID, BLM, BLVRB, BMP2K, BMP6, BOLA3, BRCA1, BRCA2, BRIP1, BTG2, C12orf75, C1QBP, C1QTNF4, CA2, CABLES1, CACNA1D, CACNB2, CACYBP, CALCRL, CALM2, CALN1, CALR, CAMK1D, CAMKMT, CARD11, CARMIL1, CASK, CAST, CAT, CAVIN2, CCDC112, CCDC200, CCDC50, CCDC7, CCND3, CCSER1, CCT5, CCT6A, CD44, CD52, CD63, CD69, CD74, CD79B, CD83, CD9, CDC42BPA, CDC42BPB, CDCA4, CDK4, CDKN1C, CDKN2D, CDR2, CDT1, CEBPB, CELF2, CENPE, CENPF, CENPH, CENPK, CENPN, CENPP, CENPU, CENPW, CENPX, CEP126, CEP128, CEP152, CHAF1A, CHEK1, CHRM3, CHST11, CIITA, CIP2A, CITED2, CKB, CKS1B, CKS2, CLEC11A, CLEC12A, CLEC7A, CLU, CMTM5, CMTM8, CNKSR3, CNRIP1, CNTNAP2, COBLL1, COL14A1, COL24A1, CORO1A, COTL1, CPA3, CPB1, CPED1, CPPED1, CPQ, CPVL, CRACD, CRADD, CREB5, CRHBP, CRIM1, CRIP1, CRPPA, CSF1, CSF2RB, CSF3R, CSKMT, CST3, CST7, CTDSPL, CTNNAL1, CTNNBL1, CTSZ, CXCL2, CXCL3, CXCL8, CXCR4, CYB5D2, CYBA, CYP7B1, CYRIA, CYTH3, CYTL1, DAAM1, DAB1, DACH1, DAD1, DAPP1, DDIT4, DENND1A, DEPTOR, DGKD, DHFR, DHRS3, DIAPH2, DISC1, DLC1, DLG2, DNAH14, DNAJC6, DNAJC9, DNM3, DNMT1, DNPH1, DOCK1, DOCK10, DOCK3, DOCK4, DOCK5, DOK6, DPH6, DPP10, DSCC1, DST, DTL, DTWD2, DTYMK, DUSP1, DUT, DYNC2H1, DYNLL1, ECE1, EEF1B2, EEPD1, EGR1, EIF3A, EIF5A, ELL2, ELMO1, ELN, ELOVL6, ELOVL7, ELP4, EMCN, EMILIN2, EMP3, ENPP2, EPB41L2, EPOR, EPSTI1, EREG, ERG, ESR1, ETV3, ETV6, EVI5, EXOC6B, EXT1, FABP5, FAM107B, FAM13A, FAM171A1, FANCA, FANCC, FANCI, FBXL13, FBXL20, FBXW7, FCER1A, FCER1G, FCGRT, FCHSD2, FECH, FER, FERMT3, FGFR1, FHIT, FHL1, FIGN, FKBP4, FLT3, FNDC3B, FOS, FOSB, FOSL1, FOSL2, FOXO1, FREM1, FRY, FTH1, FXN, FYB1, GADD45A, GADD45B, GALC, GALNT3, GAPDH, GAS2, GATA1, GATA2, GCNT2, GFI1B, GLOD5, GLRX, GLRX5, GLUL, GMNN, GMPR, GNAI1, GNG11, GNG7, GP1BB, GPAT3, GPC5, GPHN, GRAMD1B, GRB10, GRK3, GSN, GSTP1, GYPC, H1-0, H1-10, H1-2, H1-3, H1-4, H1-5, H2AC11, H2AC12, H2AC17, H2AC20, H2AC6, H2AX, H2AZ1, H3-3B, H3C4, H4C3, HAVCR2, HBB, HBD, HCST, HDAC9, HDC, HDX, HEBP1, HELLS, HEMGN, HERPUD1, HFM1, HGF, HIP1, HIVEP3, HLA-DPA1, HLA-DPB1, HLA-DQA1, HLA-DQB1, HLA-DRA, HLA-DRB1, HLTF, HMBS, HMGA1, HMGB1, HMGB2, HMGN2, HMGN5, HNRNPA2B1, HNRNPAB, HNRNPLL, HOPX, HPGD, HPGDS, HSP90AA1, HSP90AB1, HSP90B1, HSPA1A, HSPA5, HSPA8, HSPD1, HSPE1, HSPH1, ID2, IER2, IFI27, IFI6, IFIT1, IFIT3, IFITM3, IGFBP7, IGLL1, IKZF2, IL1B, IL1RAP, IL7, IMMP2L, INPP4B, IPCEF1, IQCJ-SCHIP1, IRF1, ISG15, ISOC2, ITGA2B, ITGA9, ITGAL, ITGB2, ITGB8, ITM2C, ITPR2, JAM3, JUN, JUNB, KCNH2, KCNQ5, KCNT2, KEL, KHDRBS2, KIAA0825, KIAA1328, KIAA1958, KIF14, KIF20B, KIT, KLF1, KLF2, KLF6, KLHL13, KNL1, KSR1, KYNU, L3MBTL4, LAMA2, LAT, LCA5, LCP1, LDHA, LDLRAD4, LEPR, LGALS1, LIG1, LIMCH1, LITAF, LMNA, LMNB1, LMO4, LPCAT3, LRIG1, LRMDA, LRRC75A, LRRC8C, LSP1, LST1, LTBP1, LXN, LYAR, LYN, LYZ, MACC1, MAD2L1, MAFF, MAGI2, MAGI3, MAK, MALRD1, MALT1, MAMDC2, MAML2, MAN1A1, MANF, MAP2K1, MAP2K2, MAP3K8, MARCHF3, MARCKS, MARCKSL1, MAST4, MASTL, MBOAT2, MCL1, MCM3, MCM4, MCM5, MCM6, MCM7, MCTP1, MCTP2, MDFIC, MDGA2, MDK, MDM2, MECOM, MED12L, MEF2A, MEF2C, MEI4, MEIS1, MGST1, MICAL2, MICOS10, MIF, MIMS2, MINPP1, MIPOL1, MITF, MLLT3, MMRN1, MMS22L, MOB1B, MOB3B, MOK, MPC2, MPO, MPP7, MPST, MRPL12, MRPS34, MT-CO2, MT-CO3, MT-ND5, MT1E, MT1X, MT2A, MTCL1, MTHFD1L, MTSS1, MYADM, MYC, MYCN, MYH10, MYO1D, MYO1F, MZB1, NAA38, NAALADL2, NAMPT, NASP, NAV1, NBEA, NCAPG2, NCS1, NDC1, NDUFS5, NECAB1, NEDD4L, NEGR1, NFIA, NFIL3, NFKB1, NFKBIA, NFKBIZ, NHSL1, NIBAN1, NKAIN2, NLGN1, NME1, NME4, NMNAT3, NOP10, NPDC1, NPW, NR4A1, NR4A2, NR4A3, NRGN, NUCKS1, NUCLEOLIN, NUSAP1, OASL, OAT, ODC1, OPHN1, ORC6, OSBPL3, OSBPL6, P2RY14, P2RY8, PA2G4, PAG1, PALM2AKAP2, PAM, PARD3, PARD3B, PARP8, PBX1, PCBP3, PCDH9, PCLAF, PCNA, PDE3A, PDE3B, PDE4B, PDE4D, PDE5A, PDE7A, PDGFD, PDIA6, PDLIM1, PDLIM5, PDZD2, PDZD8, PEAK1, PECAM1, PFN1, PHGDH, PHLDB2, PHTF1, PIEZO2, PIK3AP1, PIK3CD, PIK3R1, PIK3R5, PIP4K2A, PIP5K1B, PITPNC1, PKIA, PKM, PLAC8, PLAGL1, PLAUR, PLCB1, PLCB4, PLD1, PLEK, PLIN2, PLXDC2, PMAIP1, POLA1, POLE, POLE2, POLR2L, POU2F2, PPIA, PPIF, PPM1H, PPM1L, PPP1R12B, PPP1R14A, PPP1R16B, PPP1R9A, PPP2R3A, PRAM1, PRC1, PRDM16, PRDX1, PRDX2, PRELID1, PREX2, PRIM2, PRKAR2B, PRKCA, PRKCB, PRKCE, PRKDC, PRKG1, PRKG2, PRKN, PROM1, PRR11, PRR16, PRSS57, PRTFDC1, PSD3, PSTPIP2, PTH2R, PTK2, PTMA, PTMS, PTPRD, PTPRE, PTPRM, PTTG1, PUDP, QTMAN, RAB11FIP1, RAB27B, RAB32, RAD51B, RAN, RANBP1, RANBP17, RAP1GAP2, RAPGEF1, RASA3, RASAL2, RASGRP3, RBL1, RBPMS, RCAN3, RCSD1, REXO2, RFX2, RFX3, RGCC, RGS1, RGS16, RGS18, RGS2, RHEX, RHOB, RIF1, RIN2, RIPOR3, RNF130, RNF150, RNF220, RNLS, ROBO1, RORA, RPL22L1, RPS6KA2, RPS6KA5, RRM1, RTN2, RTTN, RUNX2, RUNX3, RXFP1, RYR3, S100A10, S100A11, S100A4, S100A6, SAE1, SAMD12, SAMD4A, SAMHD1, SAMSN1, SAT1, SBF2, SCD5, SCML4, SDF2L1, SEC24D, SEL1L3, SELL, SEMA3C, SEMA4D, SERPINB1, SERPINB9, SERPINE2, SFMBT2, SGCZ, SGIP1, SGPP1, SH3BGRL3, SH3GL3, SIPA1L1, SKAP1, SKI, SLA, SLC12A6, SLC14A1, SLC15A4, SLC22A15, SLC24A3, SLC2A1, SLC2A13, SLC2A3, SLC38A1, SLC39A11, SLC39A8, SLC40A1, SLC43A2, SLC44A1, SLC66A2, SLC7A11, SLC7A5, SLC8A3, SLC9A9, SLCO3A1, SMC1A, SMC2, SMC4, SMIM1, SMIM14, SMIM24, SMYD3, SNCA, SNED1, SNRPG, SNTB1, SNX25, SOCS3, SOD1, SORBS1, SORL1, SOS1, SOX4, SPECC1, SPI1, SPINK2, SPIRE1, SPOCK3, SPRED1, SPRED2, SPTA1, SRGAP3, SRGN, SRM, SSX2IP, ST3GAL6, ST8SIA6, STARD9, STAT1, STAT4, STK32B, STK33, STMN1, STON2, STPG2, STXBP5, STXBP6, SUCLG2, SUMF1, SUPT16H, SUPT3H, SVIL, SYNE2, SYNGR1, SYTL3, TACC3, TAF4B, TAFA2, TAMALIN, TANC1, TANC2, TBC1D32, TCF4, TCF7L2, TENT5A, TESC, TEX14, TFDP1, TFPI, TFR2, TFRC, TGFB1, TGFBR2, THBS1, THRB, TIMP1, TIMP3, TIPARP, TLE4, TMEM117, TMEM131L, TMEM141, TMEM14B, TMEM14C, TMEM163, TMEM164, TMOD1, TMPO, TMSB10, TMSB4X, TNFAIP3, TNFAIP8, TNFRSF21, TNFSF13B, TNIK, TOMM40, TOX, TPI1, TPK1, TPM1, TPM4, TPSAB1, TPSB2, TPST1, TPX2, TRERF1, TRHDE, TRIM2, TRIM24, TSC22D3, TSPAN14, TSPAN5, TST, TTC27, TTC28, TTC7A, TTLL7, TTN, TUBA1A, TUBA1B, TUBA1C, TUBB, TUBB4B, TUBB6, TXK, TXNIP, TYMS, TYROBP, UBAC1, UBASH3B, UBE2E2, UBE2S, UGGT2, UROD, UST, VASP, VCL, VEGFA, VIM, VWDE, VWF, WDFY3, WDHD1, WDR49, WDR76, WRN, WT1, WWC2, WWOX, XKR6, YBX1, ZBTB16, ZBTB20, ZC3H12B, ZC4H2, ZCCHC7, ZEB1, ZEB2, ZFP36, ZFP36L1, ZFP36L2, ZFYVE28, ZHX3, ZMYND8, ZNF331, ZNF385D, ZNF438, ZNF704, ZNF804A, ZNF804B, ZSWIM5
Column: 41588_2026_2751_MOESM4_ESM.xlsx-Table_S5-_DEA_MEP-Supplementary_Table_5_Differential_Gene_Expression_Analysis_-_IFNa-treated_versus_baseline_CD34_cells_per_celltype

Paper: PMC13754601 (part 3 of 19)
